Paper: PMC3136806
Gene lists read by software from the paper's tables and supplementary files (Rummagene). Names were converted to human gene symbols, whatever the organism studied; row order is not kept.

Column: v1.xml-Table_2-Cytokine_gene
Genes (8): IL10, IL13, IL17A, IL22, IL3, IL4, IL5, IL6
